Paper: PMC4139505
Gene lists read by software from the paper's tables and supplementary files (Rummagene). Names were converted to human gene symbols, whatever the organism studied; row order is not kept.

Column: jrd-60-304.pdf-6-LHX2
Genes (18): TCF7L2, NFIB, PAX6, ZFP36, TEAD2, OTX2, FOXJ1, LHX3, NKX3-1, ISL1, HEY1, ID3, TAL1, ZFP36L1, RUNX1, KLF6, HEY2, SP1
